Paper: PMC12475137
Gene lists read by software from the paper's tables and supplementary files (Rummagene). Names were converted to human gene symbols, whatever the organism studied; row order is not kept.

Column: 42003_2025_Article_8739.nxml-Table_2-Unnamed_0
Genes (15): C4A C1R C1S CFP C8A CFI C6 C4B C5AR1 C8G C7 C8B CFH C9 CFD

Column: 42003_2025_Article_8739.nxml-Table_3-Protein; 42003_2025_8739_MOESM2_ESM.pdf-0-Unnamed_0
Genes (5): C4A C8A MBL2 C8B CFB

Column: 42003_2025_8739_MOESM1_ESM.pdf-0-Protein
Genes (21): C8G CFI CFH C1R CFD CFB C4B C9 CFP C8A C8B C2 MBL2 C7 C6 C5 C1S C5AR1 C4A C1QC C3
